Paper: PMC8333862
Source: Rummagene, which extracts columns of genes from supplementary tables. Genes are given as human symbols even where the study used another organism, and not in the table's order.

Column: fmed-08-703076.nxml--Enzymes
Caption: stress, inflammation via activating SIRT1/ PGC-1α signaling in diabetic mice (43) (Figure 3A and **Table 1**)  Deacetylated targets of NAD+-consuming enzymes in DKDSIRT1SIRT2SIRT3SIRT6PARPsCD38
Genes (5): SIRT2, SIRT3, SIRT1, CD38, SIRT6
